Paper: PMC4326177
Source: Rummagene, which extracts columns of genes from supplementary tables. Genes are given as human symbols even where the study used another organism, and not in the table's order.

Column: v1.xml-Table_1-Symbol
Genes (11): MT-ATP6 MT-ATP8 MT-CO1 MT-CO2 MT-CO3 MT-CYB MT-ND1 MT-ND2 MT-ND3 MT-ND5 MT-ND6

Column: v1.xml-Table_3-Symbol
Genes (10): C3 CD59 CFH CFHR4 IL6 MAPK10 MAPK8 NFKB2 TGFA TGFB2
